Paper: PMC2588500
Source: Rummagene, which extracts columns of genes from supplementary tables. Genes are given as human symbols even where the study used another organism, and not in the table's order.

Column: gkn735_nar-01728-met-k-2008-File012.xls-data-Unnamed_10
Caption: [Supplementary Data]
Genes (370): XRCC6, EMC1, GLS2, DIRAS3, ERN1, RPS5, BCL7C, MRTFB, ZNF790, GDAP2, ANO5, LDLR, BHLHE22, POLR2D, ELF1, HOXB2, CLNS1A, KBTBD7, USP48, MANEA, TLE1, KLHL18, MDH1B, AGTRAP, ATP1A1, BYSL, CD44, ZNF708, POLR1B, GAS1, ZNF557, BCLAF1, ACP1, SLC5A1, PAK1IP1, SGO2, HLCS, UBE2I, NOCT, NASP, SIN3A, ALX4, RPL23A, IARS1, HS3ST3B1, CCZ1B, CNTLN, TBX2, ZC3H15, EHMT2, HMX2, ERI2, KMT2E, RPL15, PKIB, TMEM50A, GRPEL2, SF3B5, ATAD5, EFCAB14, CLDN23, DROSHA, ESD, INTU, BARX1, SPDL1, PLA2G1B, ATP6V1G1, ZNF222, MTHFSD, WT1, ROBO3, FXR1, KBTBD6, GET1, NBPF1, UHMK1, SYNDIG1, NKX2-5, DHX16, VASP, ZNF665, ST8SIA3, ZMYM1, PRMT2, POLI, CFAP68, EED, BTBD3, SLC25A32, RPL28, IWS1, STC2, GSE1, PRDM1, ZNF471, FOXF2, TBC1D32, KLC4, ZNF616, SLC1A5, RAI14, PNPLA7, MAGI3, HJV, AKAP13, LGI2, DUS3L, UBE2D2, RARB, TBC1D2B, FAM90A1, MAP2K2, BPNT2, AP4M1, CAPG, GULP1, CDS1, LYN, RPL38, PLAG1, SMN2, ZNF184, MEIS1, EIF3F, NEUROD2, SH2D6, FIBP, DCTD, PRKAG2, RPL34, TNFAIP3, AMZ1, CXCR4, CKMT1B, MTDH, GATB, PTP4A2, ZSCAN25, ELOVL5, FBXO5, H2BC13, URGCP, CHST9, EXOG, PHLPP1, PRPF8, KCMF1, OR4D9, RAX, OAS3, SIX3, DEFB131A, LANCL1, CDCA2, METTL1, JAG2, SP8, ZIC2, TRAF7, IGSF22, TMBIM6, CCDC8, CHRNA7, ZNF234, ANKMY2, DAP, ZNF786, PROP1, ZNF225, ALDH7A1, C19orf53, MTX3, PCGF2, OGG1, TUT1, PDZK1, ARHGAP12, TCERG1, PFDN5, CD5, TNPO2, TPRKB, NIPA1, CBX4, PLCB4, KLRB1, CFAP418, TRIM15, ATXN2L, PCDH10, INTS7, BANK1, POLR1G, IPO8, CNN1, CPVL, RACK1, KIF20B, TENT5A, TRIM26, LCORL, CDC7, GALR1, PROK2, INSC, ZNF429, DNTTIP2, YBX3, RPS16, ASB7, ZNF559, SORBS3, UBE2F, CALM1, GBE1, MCEE, TECR, ATOSB, AFF3, MEA1, NELFA, LMNB1, CDKN2C, SMAD7, SGO1, OBI1, DMAC1, DIS3, GCAT, MRPL48, NRROS, HELT, SETD9, COL9A1, SMARCA2, MEF2C, ATAD1, RTN4IP1, H3C14, TBC1D22A, ASPHD2, CHMP6, CLASP1, REXO4, ZNF680, NECTIN2, ERCC1, ARL6IP1, HOXA13, ARL4D, SOX9, ZNF322, COL5A3, OXCT2, PLTP, NBPF8, ACKR3, CHRM3, LHX8, ZNF675, OXR1, PCDHGB1, CBX8, TRH, GRAP, POP5, HTT, EOMES, PTBP1, ZNF418, ZNF24, SCFD2, KREMEN2, CSTF3, MYC, SLC5A7, PCDHGB3, DHX30, RPL21, PGD, SPRYD4, RPS27L, SERBP1, GAP43, HSBP1, UQCRFS1, MDN1, RSPH3, STAB2, USO1, ABCF1, SOX14, YWHAZ, MTX2, JAK2, ZNF518A, UQCRQ, ZNF35, MTERF1, C6orf62, CROCC, VIPAS39, POLR3A, FASTKD4, MTPN, AMZ2, RLN2, DDX50, FOXD2, CCDC38, RNF19A, FHOD3, PCDH9, NPM3, B3GALT2, COPS4, FLCN, PYDC1, RPS27, MID1IP1, ADGRB2, IQGAP3, H4C14, ASTN2, NGLY1, IRF1, ETV1, GNG2, RPLP1, SERPINB9, NR2F2, CBX5, CDC14A, ZNF430, ADGRL2, RAI1, TTF2, RWDD1, ZNF17, NOL6, GPATCH8, FBXO33, ZNF552, PRDM14, TRAPPC6A, AP2A2, SHOX2, PRCD, DHRS9, DDX23, DDX1, SLC26A6, BNC1, WDR45B, DHX37, TRMT10A, TSEN2, MRPS14, NKX2-8, DDX11, TJP2, RAB37, TMEM33, UCK2, NUP155, MAP3K6, BCAT2, SNRPB, SPART

Column: gkn735_nar-01728-met-k-2008-File012.xls-data-Unnamed_14
Caption: [Supplementary Data]
Genes (363): SACK1G, H1-0, PRKAG2, LAPTM4B, BMP8B, RAB6A, ZNF705A, H2AC6, ABT1, GNL1, EBAG9, FXN, RPS15A, RTRAF, KHDRBS1, LRRC37A, MIER3, DGKB, KCTD18, CAPG, TMEM14C, TRIM73, TOP2B, FBXL12, CTIF, TXNIP, ERCC4, RPL34, SH2D6, KIF9, VKORC1L1, GOSR1, MTA2, MTRF1L, SOHLH2, AQP3, ZCCHC2, AKAP13, MIP, PCDHGB1, NBPF1, NRDE2, ZNF425, CHID1, YWHAH, YWHAZ, MRPL41, RIPPLY3, ZNF236, FOXE3, USP48, CBX8, CLEC2D, NIFK, TMCO1, PEMT, PRAMEF9, MBD3L2, CDKN2C, MAN2C1, UBE2D4, ATXN2L, DHRS9, MCM7, FOXQ1, RLN1, EXT2, ROBO4, FOXC2, HTR2A, FIP1L1, NCAPG, NUP155, SPATS1, GCLC, SLC25A4, ZNF584, CXCR4, DRAXIN, GINS2, SLC25A31, AKAP9, UBE2I, FMN2, STRN4, PPP3CA, CTF1, MTTP, COL9A1, ELF2, CACYBP, SLC26A6, KBTBD6, DNAJB1, ZNF699, CYGB, IARS1, PPP1R1B, ZNF345, ITGAV, DHX30, STYK1, KIF5B, PRG2, SPRYD4, TRIM52, ZNF667, TTLL7, CCNJ, ZBTB7A, SRPK2, RND1, HFM1, RAB8B, RDH8, OCIAD2, SCLY, FCN3, RAB13, WLS, NBPF11, ZNF681, ERN1, AFF3, PENK, ZNF226, CTSA, RAMP3, STING1, SH3GL3, ERCC1, CCDC85B, CAPRIN2, OR4D11, CHCHD5, BUB3, TSPAN7, ZNF493, KBTBD7, PAQR4, FZD2, GRK4, MTFR2, CDC73, SPOCD1, SLC25A15, CCT5, PTPDC1, FASTKD2, SLC11A1, IL12RB2, CERK, CPS1, ASB7, TTYH2, SLC39A11, ROPN1L, TAGAP, DNAJC19, HIKESHI, FUT9, METTL1, CD300E, CRLF3, SLC17A6, TYW3, FGF21, FLCN, WDR3, ATPAF1, IL5, CIB2, RASL11A, MRTO4, PLEKHF2, PCDHGB3, CD6, AHSA1, TMEM68, KCTD9, KIF23, NAXE, HPS4, PANK1, TMEM106A, KLC4, TMEM161B, PPP2R1A, SLC4A7, GPR151, ACP1, PROC, BLOC1S3, PDHX, SHOX2, CD58, H2AC13, ZBTB12, SULT1C3, NKIRAS1, TMSB10, FABP2, AQP11, CPLX4, AKR1A1, ABCB5, CDRT15, BZW2, ZNF548, POU4F1, NRM, POLR3G, OGG1, DOCK2, AMDHD1, FOXK2, BRI3BP, KLHL1, ASPNAT, TRIM32, DESI1, ADAMTS13, LMNB1, NUDT14, MOCOS, BNC2, FMNL3, NBPF10, WDR53, THOC3, OXSM, SINHCAF, SIX2, BTBD3, ZNF655, HMGN1, CD101, GDF9, TRIM72, DTL, KDM4C, FGF8, CALHM4, PCYOX1L, HOXD1, PERP, CASP8AP2, PCDH10, ALG9, SLCO5A1, NKX6-1, NKX2-1, ACVR2B, ZNF396, MFHAS1, ZNF107, TRIM15, SORBS3, THBS4, ZNF224, OTUD7A, CCDC27, ZMYM6, MIA2, AP3S1, C5orf22, ROBO1, CHCHD7, PRDM1, HOXB1, SGO1, CDH2, MKRN2, CD160, MYG1, OAS1, SPC24, UAP1, CST7, C2CD4B, TMEM190, STOML2, ZNF587, KLHDC3, MAGI3, MBD2, SERF1A, PTEN, PPIP5K1, C12orf42, RYBP, ONECUT2, ZNF197, ZIC5, DDX21, KCNQ3, RHD, RCL1, PSMB3, ACKR3, RNF19A, TTYH3, GJA1, BNIP1, CDC14A, BAIAP2, FBXW7, PKIB, NKX2-5, TP53TG3, SIRT4, EVX1, NLRP10, H3C15, FAM180A, PPP1R13L, CLDN18, DCAF4L1, DCAF13, VLDLR, TRIR, IBTK, LAMP5, S100B, GCLM, NECTIN2, TMEM86A, SLC16A6, INSC, RTN2, CYP7B1, CDH13, SERPINB6, PIBF1, NIPA2, SUPT5H, PHAX, G3BP2, RPS24, H4C15, CSTF3, GMNN, RAB34, ZBTB20, POP5, RAB26, STX11, TMEM268, CBX2, ECSIT, MPHOSPH10, ABRA, ETAA1, ZNF343, ZNF714, QRSL1, POP4, ZNF256, MBP, ZNF230, CHN2, HNRNPA1, NAT14

Column: gkn735_nar-01728-met-k-2008-File012.xls-data-Unnamed_23
Caption: [Supplementary Data]
Genes (181): BHLHE23, CRIP3, RAX2, GDAP2, RNF19A, OGG1, ZNF322, ANKMY2, CNTLN, PLAG1, SHOX2, SLC7A14, ALX4, ZNF222, MANEA, ELOVL5, ALDH3B2, DDX23, CHRM3, MYCL, LHX8, UFC1, HTT, UQCRQ, CALCOCO1, PCGF2, BMP8A, ABCF1, RAI1, TBX2, BCL7C, COL5A3, TAF1A, RHD, RSPH3, PTBP1, SNRPN, HMX2, TSPAN9, BARX1, PCBD2, ARL17A, POLR3A, CTIF, AP4E1, KLRB1, IFT81, ZNF33B, SMARCA2, GOLGA6A, SLC30A6, CHD7, PTP4A2, FRAS1, PZP, GAS1, KREMEN2, GRPEL2, H3C14, ZNF749, GPHRA, BBS10, HLCS, GHR, ZNF224, PDE8B, MAP2K2, ADRA2C, CHRNA7, PPP1R3A, RLN1, GRAP, MEF2C, C19orf53, ZNF557, AGTRAP, SORBS3, SMN1, NRROS, TLE4, OR4F3, ABCA3, TMEM121, ZMYM1, PLTP, HPF1, KIF9, ASPHD2, ZNF552, NBPF1, ZNF616, EED, SMURF2, TBC1D32, AP2A2, MSH3, ZNF417, FER, LARP7, GATB, CDKN2C, HJV, CASK, PRAMEF9, EIF3F, MEIS1, SP8, H4C14, ZNF786, DNAJB5, ZIC2, BID, CNTN3, SYNDIG1, CBX4, ATOSB, ZNF680, POLR2D, AMDHD1, IRF1, SIX3, BPNT2, MPHOSPH10, ARL4D, NBPF8, GPR39, RPL21, POMZP3, MTHFSD, CASP3, KBTBD7, AMZ1, GNG2, H2BC15, ATP1A1, TMBIM6, ZNF117, CKMT1A, IWS1, NKX2-5, ZNF471, ARX, NEUROD2, H2BC5, ST6GALNAC5, ADGRB2, DHX30, ARHGAP12, RNF141, POLR1B, FIBP, JAG2, PAK1IP1, GULP1, MTX2, DOCK1, ZNF708, ZNF24, CNTNAP3, CYLC2, MTPAP, PPIAL4A, ATXN2L, CCDC8, ZNF431, HOXA13, ANKRD50, MAP3K6, RPS27L, SH2D6, NUP155, TPRKB, CLASP1, KBTBD6, MTDH, MRTFB, HS3ST3B1, CD44, GAP43, KLF13, ERCC1

Column: gkn735_nar-01728-met-k-2008-File012.xls-data-Unnamed_27
Caption: [Supplementary Data]
Genes (179): PABPC4, EBAG9, CATSPER2, ZNF230, NLRP10, H2BC5, HPS4, FABP2, CTSA, CLDN11, OTOP1, CHCHD5, NIFK, KIF9, ZNF225, ISLR2, WDR41, ABCB5, SFPQ, CDRT15, MCEE, ZMYM6, ZNF493, FMN2, GOSR1, PRG2, NLRC4, ATP5MC2, PRIMPOL, PIGK, RLN2, ETAA1, POTEG, FCN3, H3C15, RNF19A, LAPTM4B, MRPL1, OR2F2, AIDA, PDHX, RNPS1, ZNF117, GDF9, CCDC27, SLC17A9, KBTBD7, ZBTB7A, LARP7, GCLC, VLDLR, PCYOX1L, BNC2, C10orf90, PPP1R1B, NBPF1, H4C15, SPATA31G1, CAPG, HIKESHI, PPP2R1A, CDKN2C, TMEM106A, CTF1, ZNF396, BID, GNL1, CATSPER3, OTUD7A, AMPD3, VN1R1, OGG1, NBPF11, DHFR, RND1, CHCHD7, NUP155, MFAP3L, MYCL, ROBO2, STOML2, CBX8, PSMB3, PEMT, TEDC1, TMEM161B, NAP1L1, MBD3L2, FOXC2, USP21, RTRAF, DRAXIN, GPR85, RASL11A, BUB3, PTPDC1, MRPL54, SPOCD1, ZNF714, CST7, RPS24, FUT9, TIPE3, KCNQ3, RIPPLY3, ZFP28, PROC, TTYH3, BMS1, DHX30, ZNF425, ALDH3B2, WDR53, KBTBD6, RAB8B, NUDT14, RSRP1, SLC22A7, KHDRBS1, LRRC37A3, UPK3B, SELENOP, CD58, ZBTB7C, IL5, FMNL3, CHID1, FBXL17, ANKRD20A1, ATXN2L, H2AC15, EXT2, NAT14, TMEM14C, FAT4, ZNF107, HOXD1, ZNF587, MAP3K8, NBPF20, SMC2, ERCC1, ZNF418, ERI2, KIF5B, CCDC38, TAGAP, FBXW7, RDH8, KCNJ12, SACK1G, PSAT1, PENK, BNIP1, EVX1, ZIC5, GJA1, OR4F16, TYW3, POLA1, WDR3, ZBTB20, ERCC4, A2M, SHOX2, BZW2, SMN2, SIX2, PRAMEF8, GJA8, SORBS3, GPR82, CCDC85B, CLEC2D, IFT81, PAQR4, TEAD4, SNURF, GRK4

Column: gkn735_nar-01728-met-k-2008-File015.xls-data-Gene
Caption: [Supplementary Data]
Genes (27): RLN2, PLTP, RAD51, SLC1A5, DLL1, USO1, CHD9, TCERG1, CHD2, FNBP1, LRPPRC, NOL6, TRH, GAS1, LTK, RAB3C, CDCA2, RAE1, PHLPP1, THOC1, IL1A, PABPC5, KLC4, SHF, SHH, VEGFB, GDAP2
